Gene lists read by software from the paper's tables and supplementary files (Rummagene). Names were converted to human gene symbols, whatever the organism studied; row order is not kept.

Genes (1346): TXN WDR82 MYO1D SUCLA2 COPA DDX46 ACAA2 FARSB PLCD1 PDXP CALM2 TSLIG3B PSME1 PRXL2A CDKL3 CLIC2 ECI2 DOCK9 GPRC5A MAT2B EIF3I CALU TJP1 TWF2 TIAL1 ADPGK CDC42BPB ARCN1 EFTUD2 CHAMP1 TBL1XR1 NUP98 GOT2 AK3 BLMH GLUL ATP5F1A OSBP LZTFL1 EVPL SPATS2L NRBP1 S100A16 ALDH1A1 PRPF19 CTSB AGER LMAN2 APIP HNRNPUL2 DPYSL2 TES QARS1 HSPA1A RAB5A FMR1 NUP93 PPP1R7 FCGRT WDR1 CRYZ ARL8B AP1M1 BCAM HAGH HMGCL PGM1 AGO1 HIBADH USP5 CDK6 PSME2 IPO8 DAZAP1 TPI1 STAMBP SNX2 SEC24C PRKAR2A AK2 PPP2R1A CTSH FNBP1L SHMT2 AK1 EIF4G2 IARS1 HSPG2 DDX5 VTN CARHSP1 ISOC1 OTUB1 CNN3 LAMA4 LRPPRC PICALM COL4A1 SNX6 EIF4B HADHB FH ILF3 GDI1 RPS26 RPL10A NDUFA9 SKIC8 TBCA TXNRD1 LMNB2 PDGFRB DLD TUFM TRA2B PON2 CAT UGDH FLOT1 S100A8 PDIA5 LAMP1 GATD3 STXBP2 ATP6V1A DBNL USP9X CACYBP LRBA GUCY1A1 EIF2S3 EPB41L2 PNN DHFR DNAJC9 RTCA ACO1 SF3B3 PSMC2 THRAP3 AP1B1 PSMD14 ELAVL1 NSUN2 MSN ANXA7 STIP1 GNA11 PGAM1 MYH11 CSPG4 UBTF RAN AP1G1 VPS35 CBX3 PGK1 MTARC2 PAFAH1B1 RTRAF CAST CA2 CAP2 PLPP1 ERLIN2 TPM4 TOP2B YWHAH CCDC6 UACA EEF1A1 CPT2 DPEP1 SIN3A OXCT1 POLR2A SCFD1 HSPA4 THUMPD1 COL6A2 ANPEP RPRD1B RPS3 NONO ANXA1 PPFIBP1 SPTB CMBL G6PD RPS23 RRAS2 RPLP1 ACTR1B LSM2 CHORDC1 LAMC2 ETHE1 AHNAK SMU1 RBM4 S100A9 COPG2 PPP1R8 NCALD PODN TLN1 ATP5F1B PRKAR2B WASF2 EIF3C DCN HDLBP ARAP3 STOML2 YES1 LANCL1 ZC3H18 AGRN IDH1 ABLIM1 GSTK1 FKBP1A NCK1 PRPF31 CCT4 APPL2 DCTN1 HNRNPA2B1 SERPINA5 PARP1 FKBP10 PDAP1 SOD2 ERAP1 TGM2 RIPK1 PSMA2 YWHAQ SYNE1 TLN2 FXR1 LRP1 SNRPA1 NDUFV1 PSPC1 QDPR ETFDH EWSR1 UPF1 ITGB1 CSNK2A1 TGFBI IMMT DCPS SARS2 SEPTIN11 HMGB2 FERMT2 UBA2 NAGA ADIPOQ PSMD11 ACTR2 BAIAP2 SLC4A1 RPS3A CCT7 AASDHPPT PECAM1 EIF3A RAD21 FASN DDX6 SNX1 ALDH2 PRPSAP2 HBB RBMS1 DSG2 MSH6 ACBD3 MCM2 PKN2 UFD1 TTLL12 DLST G3BP2 RSU1 YWHAB PSMC3 OSTF1 NUP155 GPS1 EIF6 MARS1 STOM SF3A2 EOGT ITGA1 HUWE1 PTGS1 AHSA1 UBA6 GMPS TMOD1 TNPO2 DIS3L2 PSMD6 MYL9 TRIM25 ITGAV MYO6 CTSL COL12A1 GPC4 IL33 PPP1CB OGDH MCM4 SBDS RPL30 CLASP2 SRSF3 ARPC5 SEPTIN9 RAB7A LIN7C EEA1 BPNT1 CPM CORO1C COPS4 ALDH3A2 HCFC1 SNU13 ACTN1 CIRBP DYNLL2 NIBAN1 OCLN MAPK3 AIP AFDN TRIM3 HSPA8 SEC14L4 PFDN2 MAP1S GPI ABI1 KPNA6 TP53BP1 SORBS1 EPM2AIP1 VASP OLFML3 SPAG9 PLG NUDT21 APOH LIMS1 YTHDC1 SRSF7 MAPRE2 CTNNBL1 SUGP2 GNB1 FKBP2 NSFL1C EIF3M UBA3 SLC44A2 HNRNPM PDCD6IP BCAP31 IQGAP1 SDHA RRM1 PSMA3 PABPC1 DDOST ACTN2 STXBP1 RALA OSGEP VPS29 PCCB GSPT1 PGM5 LAMB3 PSMB2 IVD PPP1R12A MTREX PGK2 CORO1B PON3 NHERF2 TPM1 EIF2S2 JUP MVP DNAJB1 COPS3 NPC2 NMNAT1 BOD1L1 ISYNA1 DSP DNM2 MCAM ARHGDIB PTER CMAS HSD17B10 PSMD2 SERBP1 TTLL3 CRIP2 PDXDC1 CTTN EEF1D FBP1 SSRP1 ATIC CCT8 CBX5 PRP4K EIF1AX KIF5B EIF3L GALM ERO1A MYLK RPL11 PDIA4 CKAP4 CLINT1 NMRAL1 OLFML1 AARS1 NUCLEOLIN IMPA1 GLUD1 GLYR1 FETUB PPP5C DDX31 NIBAN2 SH3GLB1 ACLY EHD1 CD34 CTNNA1 CUL4A NUCKS1 HSP90AA1 IGF2BP2 ZC3HAV1L FN3KRP NUTF2 RPS20 NCKAP1 UBE2I RBM39 ANXA11 PPP6C ARF6 TBCD STMN1 ATP2B1 UGGT1 IAH1 SRRM1 OGN OAT PLS3 GUCY1B1 SND1 WBP11 EIF4G1 TPPP3 SAMHD1 LTBP4 ILF2 SMAD2 FARSA PALLD ATG3 JCAD MCM7 NPEPPS STK24 COTL1 PSMA5 ERP29 CAPG MYH10 NES FLII PDXK COPZ1 ARMC10 DDX42 YLPM1 GABPA BGN SRSF1 COPB2 XRCC6 MICOS13 LIMCH1 CSRP2 LAMP2 ANXA3 DHX15 HDAC2 NNT AP2A1 PCOLCE SERPINB1 ALB RPS2 ANXA6 OXSR1 MAN2B1 NUMA1 TTC38 CTSZ NDUFA2 NCOA5 KHDRBS1 PDHA1 RAB10 RAP1A U2AF2 ACIN1 UBE2M RAB1B SEPTIN7 DDAH2 EFHD2 VDAC2 ADRM1 FGA CAND1 IDH3G RCN3 GLRX3 PCBP1 CGN EML4 S100A13 DYNC1LI2 RHOA NRP1 CCAR2 CUL2 ADD1 PTK7 RAB5B DAG1 SART3 WARS1 CDH13 SF3A1 HNRNPK SAR1A HSPD1 CCT2 ZNF207 ACADSB FLNC RAB21 LGALS1 MOB1B AP2S1 NARS1 PRPF6 PDHB ECH1 SNRPB RPA1 SEC23IP ACO2 CGNL1 TTR SPON1 CLEC14A LHPP NAXD IMPDH2 FHOD1 EPPK1 RBM25 ITGA3 OLA1 NANS DNPEP LIMS2 RBM22 ARRB1 HIBCH MBNL1 PSMC6 ARPC3 KIAA1217 PPID PPIB LMNB1 PPP3CA APPL1 MSH2 PRDX4 FGF2 EEF1G HNRNPAB PLCG1 NASP SF3B2 EIF3G COL1A1 MRC2 PSMB5 NSF ALDH9A1 TAGLN LPP DPYSL3 EHD4 GANAB RANBP1 ZC3H14 PPP1CA COL6A3 RPL32 HSD17B4 CCT5 HTATSF1 BCL2L2 NFIX HSPA12B CAV2 CALR FLNA SERPINF2 MAOA ADH5 SMARCD2 SPR BLVRB ARL3 SNW1 CAP1 SOD1 RPS7 PDIA3 VSIG10L ABCE1 DIABLO GLO1 SUPT16H ACTR1A FKBP3 PDCD4 MACF1 ALDOA PRMT1 EHD2 MYEF2 MAT2A ARHGAP1 GNB2 EPRS1 IDH3A NDUFS1 TMED10 DYNLL1 MYO18A EIF4E ENOPH1 ABHD11 ALDH1L2 IST1 PLOD3 HPRT1 CD9 PCNA VIM PTPA CUL3 H2AZ1 RPL22 HADH AKR1A1 CDH5 SYNCRIP APMAP SF3B1 LCP1 PRDX6 NEK7 LIMD1 PHB2 NOP58 HNRNPH1 KPNA4 WBP2 CCAR1 AP2B1 LRRFIP1 DARS1 GFPT1 TTN CD81 DEK ERP44 SUCLG1 LONP1 RPL21 NDUFA10 HMBS RBM45 XPNPEP1 ASL KPNB1 MCM3 PTGR1 CHMP4B DIAPH1 RPL31 APEH RPL10 PSMB4 ARL1 SLC34A1 PRKCSH DLAT RAB5C PSMD3 CAVIN2 PLXNB2 EIF3B SQOR SON HSP90B1 ARHGEF1 GNAI3 BPIFB1 GYS1 IK BUB3 HGS ADSS1 CLIC1 ARPC1B NHP2 IPO5 COL15A1 WDR44 PRMT5 RBM10 PSMB3 CD47 ACAT1 SORBS3 SRRT F11R FSTL1 RTCB TRIM28 TARS1 LAMB1 PSMA7 PSMD1 SFN PLOD1 AKR1B1 TGFB1I1 CPNE1 CAPN1 ANXA4 SAP18 PSMA6 ASPN HSPA5 LMCD1 API5 RAB6A RNPS1 DNM1L EMILIN1 SH3GL1 ILK KNG1 PAPSS1 PPM1F LAMP3 PSMB1 TMED7 ADD3 MAPK1 PHPT1 TKT RPSA HNRNPA3 RPS10 NEXN SLK FLNB SART1 RPAP3 SAE1 SWAP70 SMARCA2 ICAM1 MAPRE1 GRB2 ROCK2 TUBA4A GCLM ACTL6A GLG1 PSMA1 GNPDA1 ANP32B EDC4 YWHAZ TUBB NCK2 MESD HDHD2 CTNNB1 CORO1A PAK2 USP4 NHLRC2 COL1A2 EPB41L1 SENP3 ACSS3 PEA15 NAGLU MANF LRPAP1 PPP2R2A G3BP1 CAMK2D COPS2 ARF1 RABGEF1 KANK2 P4HA1 HSPH1 RBP4 HMGN3 KARS1 ARF4 DYNC1H1 LMNA PPP2R5D PDIA6 XRCC5 KHSRP PHF5A DDX3X CFI NT5C2 PPA2 VWA5A ENO1 TJP2 PGD CAV1 CFL2 BLVRA FBL SPTAN1 HDGF RPS14 DNAJC8 EEF2 STAG1 TCEA1 NUP107 PARK7 WNK1 HNRNPH2 SEC31A FYCO1 HNRNPH3 SREK1 NACA YBX3 GSR XPO1 HYCC1 LGMN SRSF6 HNRNPDL SNRPG ITPR1 EFEMP2 COPB1 VAT1 SEC22B PLIN3 ATP6V1B2 PPIG MAP2K1 EIF4H DPT OPA1 GDI2 CELF1 SKIC3 SELENOW CPSF7 MYO1B GNB4 RELA UBFD1 PGM2 STAT6 LASP1 LUC7L3 ANKMY2 AP2M1 HNRNPU DCUN1D1 MPST SMC3 TARDBP SNRPD2 MCM6 ACTN4 MYDGF FUBP1 TFG EPB41 TCOF1 MDH1 SNF8 EHD3 SNRNP40 DPP3 PRKAR1A SARS1 CLTC GTF2I YWHAE ME2 CUL5 RPS18 PSMD4 MME RAB1A SNX9 CYB5A CAB39 NIPSNAP1 USP7 PKM VCL RARS1 SCARB2 MTHFD1 CSDE1 XPO7 FBN1 CCT6A PCYT1A CNN1 EFEMP1 LMO7 COLGALT1 GPD1L SNRPA CALD1 TRAP1 NUP133 PID1 CNDP2 ATP6V1G1 ANP32E NUP205 CZIB HADHA RCC1 PSMC4 HSPB1 PUF60 FAM120A FKBP5 RAI14 ME1 HNRNPL TNC HSP90AB1 MYH14 PRKACA PRPF40A PREP UBA52 TOMM70 PSMA4 PPIL4 MYO1C TINAGL1 EIF4A3 GSTA1 DDX39B EIF3E RPL18 PTPN11 HNRNPC GMPR2 CRYL1 MAPK14 ZYX RRBP1 CPSF6 SSB SERPINH1 ARHGDIA AGT MATR3 RPL3 CDH1 PSMD8 SNRNP70 DHX9 HSPA9 CAPZA2 YBX1 ACP1 SIRT2 RPS25 ARPC2 RDX PPME1 ACAA1 AP2A2 FARP1 CSTB SFPQ RAC1 AOX1 SVIL SLC25A24 RHOJ CDC42 CAPNS1 POLR2M SARNP PXDN RBM8A CD2AP PITPNB A1BG PDLIM2 LTF RABGAP1L PCBP2 ACTB RAB2A RAVER1 LDHA CAPN2 GBE1 SCRN3 TPD52L2 TST ATL3 DDX1 PRELP VDAC3 ACADVL NEBL DES PRDX2 ST13 EPHX1 ACSF2 LAMA5 ALCAM ACAT2 NAPA ESYT1 CTSD NID1 GOT1 SF3A3 PPP1R14A FHL1 HSDL2 CLIC4 DDB1 DNAJA2 TSN CDC37 EPS8L2 YARS1 CSE1L SAFB KRAS HK1 PSMD5 GLIPR2 PSME3 PSMD13 LSM8 NHERF1 GSN C1QBP PGM3 ATP5PO TMOD3 COL6A1 PYGL TAGLN2 PAFAH1B3 MDH2 KANK3 EPHX2 SEC23A GYG1 PRPF4 UBA1 KRT15 ASRGL1 PSMC1 ESD AGO2 NAGK HARS1 FBLN5 SNX3 PSMD12 PDLIM1 ANP32A AHCYL1 APEX1 CORO2B COL14A1 RCN2 BCLAF1 SBSPON PARVA TWF1 AP3D1 NUDC TMPO NMT1 RPLP0 IGF2R RPS8 RCC2 UBAP2L RO60 RUVBL1 KTN1 PACSIN2 LAP3 TF HOOK3 ESAM PRDX3 ANXA5 SNRNP200 USP14 LAMC1 GNAI2 DENND4C SRP72 GBA1 RPS17 LANCL2 PRKG1 RPS5 PITPNA LDHB ABHD14B NID2 MMUT EPCAM CA3 SLC27A1 PAPSS2 SNRPD3 CAPRIN1 THY1 SMARCC2 DAPK2 PHB1 HOMER3 ECHS1 THYN1 WDR5 PPL RBMX PTK2 ADAM10 LTA4H SEC14L3 MYH9 CRYAB GARS1 CANX MAP4 RPS6 UTRN HEXB CTNND1 STAT1 EIF2S1 TNS3 RAB11B ANK1 HYOU1 PRPF8 RACK1 CPNE3 MMRN2 PDLIM5 KRT8 SEPTIN4 KRT7 MPRIP PKP3 AAMDC CS RUVBL2 PLEC NAMPT FKBP4 MAP1B SELENBP1 PI4KA RASAL2 RPS27L ATXN10 PFKL PA2G4 SMC1A TNPO1 MYOF PLRG1 DNAJC3 PSMC5 VPS26A PSIP1 DDX17 RALY CD44 SGTA LAMA3 HNRNPR KRT18 CLIC5 CNN2 RBM3 CFL1 PTBP1 PSMB7 SPTBN1 ADK PCYOX1 MTAP CRK RAE1 CYFIP1 MCCC1 CCT3 BZW1 DYNC1I2 FN1 HDAC1 GTF2B GSK3B STRAP CNOT1 EIF5 PRDX1 SEPTIN2 ALDH6A1 LYVE1 HDGFL2 NT5E BTF3L4 PEPD TCP1 PXN SCP2 SORD SF3B6 F2 ZNF326 STAT3 AHCY SUCLG2 PALD1 CNOT12 ALDH7A1 UGP2 PDCD10 ACTA2 COPS5 THOP1 GSTM3 PRDX5 PURB PSMD7 DLG1 TPR CTBP2 ACTR3 ANXA2 SEPTIN8 ATP1A1 RAB14 PYGB EIF5B EIF3H EIF5A ADSL VCP METAP2 STK3 CHD4 NIT2 SF1 LXN FABP5 EIF4A2 PURA SEC13 FGG NDRG2 EZR DPP4 IDH2 FKBP9 USO1 MAP3K20 ALDOB
Column: jciinsight-9-181228-s144.xlsx-2_15min_non-dependent-Unnamed_1; jciinsight-9-181228-s144.xlsx-3_15min_dependent-Unnamed_1

Genes (1537): AAMDC SAFB UGDH XRCC5 MTAP ACO1 GNAS RPS2 ACTR2 SYNE1 MYO18A CDH5 LMNB1 PALD1 DNPEP ATP5PO PARVA PCYT1A SVIL EPHX1 PSMD1 DDX6 ASRGL1 HSPA5 CA2 HK1 RCC1 ARPC2 LIMS1 HYCC1 EIF3C FASN VWA5A VIM HSPB1 ARHGDIA COL1A2 MYDGF CNDP2 NUP133 NPC2 CD44 CNN1 TMA7 SEC23IP EPRS1 EPB41L1 RAI14 ALDH7A1 EPPK1 GSTM3 CPNE1 LAMB2 LMO7 USP5 CBX1 NES SARNP HNRNPD PXDN CAP1 SLC25A6 ZC3H14 GLB1 SEPTIN9 EIF3B NUCLEOLIN SGTA TPD52L2 ADH5 COL14A1 LRBA FXR1 S100A8 C3 RAD21 FHOD1 EIF3M SEPTIN10 COLGALT1 PCOLCE SEPTIN11 PRMT5 TPM1 PITPNA KPNA6 PPP6C HADHA NIPSNAP3A AK1 GSTT1 SNRNP200 MYO1C SSB G6PD CHD4 CCAR2 PGD YES1 TTN MARS1 CD47 C1QBP CYC1 RPL9 EFTUD2 ADD1 MYL12A EIF3H PRDX2 SSRP1 LMNB2 ARRB1 RPL30 CYB5R3 TKT FLOT1 NUP205 PALLD SLC34A1 RPL5 RAB5C FGG CORO1C NMNAT1 TUBA1A TJP1 SNRPA1 TSN PSMA3 CAPRIN1 NMRAL1 RABGEF1 KANK2 FLNB GUCY1A1 GPX7 ASL TFG KPNA4 RAVER1 TST CAMK2D ARHGEF7 CMBL PGK1 RBM45 OXSR1 AK2 CSTB SERPINA5 SPON1 CAV2 FMR1 MYH11 RPSA PPFIBP1 DPP4 PRPF8 POLR2M HSD17B4 GTF2B ITGB1 QDPR KRT15 COL12A1 PSMD14 PCBP2 HNRNPU GARS1 ECI2 EIF3I EMILIN1 RBM14 RBMS1 COPG2 UQCRFS1 GSN PTPA AGO2 SNF8 DDX19A TARDBP HNRNPH3 HCFC1 ARF1 AP3D1 NRP1 RPS20 MCM6 TNS1 RPL18 FKBP1A PKP3 DAPK2 HADHB ATIC PTPN11 STOM NHERF2 IDH3G PNN LTA4H CLINT1 MPST PPP1R7 MYLK S100A9 MAPK14 FUS TBCA STK3 RPAP3 CAMP A2M TMPO PDLIM2 ARAP3 UBA52 PRKAR2A HDAC1 MDH1 AK3 F11R SPR MTPN COPS2 AFDN FLII MCAM CTNNA1 HAGH SWAP70 GSPT1 HSPA4 PDIA3 SDHB PA2G4 RAP1B ARPC1B LAMB1 HSPH1 IGF2R DDX17 DNAJB1 CKAP4 RPL31 PHPT1 SEPTIN2 HSPD1 GLO1 CHORDC1 U2AF2 HMGB1 AASS MCCC1 RPS5 MSN USP7 TALDO1 FARSB RASAL2 PTK2 UBA3 CBX5 TMOD3 XPO1 CASP6 NID2 ATG3 PRXL2A CFL1 PURA FLNC RAB1B CD34 NDUFA2 SEC14L4 PRPF4 CSRP2 RBM25 MYH10 HSD17B10 PARK7 G3BP2 CDKL3 ADAM10 TXNRD1 THOP1 SUCLG1 PSMC6 PCBP1 FSCN1 H2BC15 F2 BPNT1 RSU1 ARF6 PSMD8 HUWE1 ABLIM1 BLVRB RBP1 CLIC2 NHLRC2 ASPN DPP3 RPA1 HNRNPA3 ADSS1 THRAP3 FABP5 NUDC STAT1 RRAS2 TRIM28 RALY ZRANB2 ACADSB BTF3L4 ALDOA PGAM1 NASP SNRNP70 PRPSAP2 HSPG2 STAT5B ACIN1 CDC37 DENND4C EEF1D ERAP1 SCFD1 ATL3 TLN2 STAT6 ARPC5 KANK3 PSIP1 DNM1L DSTN DIS3L2 PFN2 GYG1 PDHA1 MMRN2 EZR PRDX3 NT5C2 CLIC5 GNAI3 CELF1 APPL1 PCYOX1 FYCO1 EIF5 HDAC2 SDHA EIF6 NAGK DES SBDS RBBP4 VDAC1 ANK3 ITGA3 DNAJC3 FKBP2 ITPR1 KIAA1217 AP1G1 PAK2 LAMC1 EIF4B UBA1 COPG1 WNK1 MAT2B H1-3 PRELP SET G3BP1 FN1 BCLAF1 ANXA8 KIF5B ISYNA1 SLC27A1 PRPF31 RRBP1 LIMCH1 DLAT RAB6A NUP107 AGO1 ENO1 UGP2 HNRNPDL UBE2M CAPN2 U2AF1 EIF4H HNRNPF CCT5 NPEPPS LIN7C RAB5A PSME3 SCP2 EPCAM RUVBL1 SND1 RTCA TINAGL1 RPLP1 NDUFA9 FKBP4 SELENOW APEH PHB1 NAXD DDX5 CUL2 CMAS CSPG4 FCGRT RBM15 CRYL1 PYGL EIF4E NMT1 WDR5 SOD1 DCTN1 MDH2 RPS7 DYNC1H1 SRSF1 PODN SRSF7 SRSF10 COPS5 CCDC6 SF3B2 SEC14L3 TGM2 TF SPAG9 ME1 AIP PSMD3 CAPNS1 GSTP1 MPRIP CRKL EPB41 GYS1 HPRT1 IL33 JUP ROCK2 DIAPH1 LRRFIP1 IK RTCB PDXP PTGS1 EIF5A HNRNPH1 GLUD1 LXN ALDH3A2 CORO1B OCLN ACBD3 SLK RIPK1 ARPC3 GNB4 VAT1 GATD3 LAMP1 CTNNB1 RBM10 MSH6 TJP2 SRRM1 NUMA1 TCP1 TXNDC5 LAMC2 ERLIN2 MYEF2 SNX5 AP1B1 IFIT5 RPL15 XPO7 MESD PSMD4 GPD1L HGS PSPC1 PAPSS2 TPR UBE2V1 GFPT1 RPL17 YTHDC1 DDAH2 CNOT1 EIF5B PPL MBNL1 PRMT1 COMT SNX3 FBLN2 SERBP1 CCT3 BAIAP2 MME DCN PEPD MAP1B ADK CCT2 CALM2 CFL2 CRIP2 PDCD4 TARS1 WASF2 GCLM ACTA2 CZIB HIBADH SEC22B RPS14 RRM1 MSH2 GNB2 HBA1 ARF4 SNRNP40 PDIA4 HSPA9 IQGAP1 PPP3CA PGK2 EIF2S3 PICALM GNAI2 AKR1A1 LAMP2 ERO1A COL6A3 HMBS EIF3G PDLIM7 LRPPRC SPTB NCK1 HOOK3 PPIB RTN4 CAPN1 UBFD1 PHF5A AHCYL1 TTC38 DOCK9 RCN1 UQCRC2 CORO2B RAN STAMBP YARS1 CDC42BPB MYH9 PLCD1 ACAT1 SIRT2 LGMN NAPA S100A13 COPB1 EIF1AX DNAJA1 RPL11 VARS1 AGER HSPA1A ERH UPF1 PSMD13 SIN3A SPTA1 GUSB RBMX SMAD2 TUBB6 PPIG AHNAK LAP3 STMN1 TLN1 SART1 AGRN NUCKS1 NHERF1 OSGEP LYVE1 HYOU1 PRPF40A PSMB2 EIF3L DYNC1I2 GSTA4 NAGA SERPINF2 TWF2 RPS8 PDHB WDR1 GMPR2 PPID RPS19 ERP29 MCM7 LMNA YWHAE API5 ANKMY2 RAPH1 PTGR3 ARPC1A KRT18 SQOR RAB11B ACOT9 HTATSF1 PSMA6 UBE2I DPEP1 PTGES3 CTTN USO1 RPS16 ANXA6 COL6A1 PPP1CA CCT6A PPP1R12A EIF3E VTN GBE1 SRSF6 OSBP PSMD11 GSTK1 OLFML1 GLUL EIF3A DDX1 SNX12 TOMM70 KHSRP AP2B1 PRDX4 FECH TIAL1 PSMA2 PLRG1 ALDOB HNRNPM CAPZA2 PLOD1 WBP11 ILK VPS35 SNX9 EIF4A3 DNAJC9 USP4 SART3 AARSD1 CALD1 YBX3 MYO6 SMC1A SAE1 COX5B EHD2 SNTB2 TOP2B GMPS FAM120A TUFM FERMT2 CSDE1 SKIC3 AHSA1 FNBP1L UBTF HDHD2 ARMC10 TXN TCERG1 ACAA2 NFIX ZC3H18 AP2A2 SUB1 SKIC8 VPS4B PSMC4 ABHD14B UBE2L3 ARHGEF1 OGN CTBP2 SULT1A1 RAE1 OPA1 SRP72 DCXR NOP58 NACA H2AX MCM3 CRYZ RABGAP1L RBM22 DYNLL1 NDUFS1 ETHE1 TPM4 LUC7L2 CLIC4 ABI1 HDLBP BLVRA BUB3 CPT2 CTNND1 CES1 CTNNBL1 KPNB1 ALDH6A1 SARS1 GLOD4 LZTFL1 TACSTD2 COPS3 TAGLN APEX1 PLIN3 RAC1 JCAD RPS15A CLASP2 PRX RPL22 COL6A2 SENP3 CD81 VAMP3 SORBS1 RBP4 HARS1 OLFML3 LTBP4 GOT2 ELAVL1 TTLL12 AOC3 MAP3K20 PHB2 ERP44 SUCLG2 HMGN3 ECHS1 PABPC1 PPIA TNC KTN1 SNU13 IDH3A RPLP0 ATP5F1A EPB41L2 RARS1 MVP DHX15 STIP1 SNRPD2 NCOA5 FBP1 WDR44 PSME2 CTSL RBM39 COL1A1 ALDH2 RCN2 CGN RDX ECH1 BTF3 SELENBP1 SUGP2 FSTL1 ZNF207 DHFR CAND1 METAP2 SH3GLB1 SUPT16H NRBP1 ANXA5 CARHSP1 TNPO2 PSMD6 PSMC5 GANAB HSPA8 KNG1 YWHAQ GLRX3 GABPA DBT CLTC GSR RPL12 TMED10 HDGFL2 PARP1 SMC3 NUP155 SMS ANP32E PSMC3 RNPEP RPL23 TRIM3 CHID1 SNX2 SULT1C4 SEPTIN4 TTR ALB RUVBL2 ARPIN CBX3 IGF2BP2 CUL5 ATP5F1B MMUT RPL3 DLG1 SFN THYN1 SF3A2 RALA ICAM1 PPP1CB SAMHD1 NAGLU HMGN1 CTSB TSLIG3B RAB10 EFEMP1 MAPK1 YLPM1 EDC4 DSP PACSIN2 NDUFV1 FBLN5 SORD CTSZ THY1 MCM2 ACADVL PSMA4 RAB14 FARSA PRDX6 CGNL1 PSMC2 MANF NOMO1 DPYSL2 DDB1 DIABLO AIMP1 FBL RPS6 RACK1 SSR1 MACF1 PYGB RAB1A TRA2B AARS1 TPPP3 PPP1R8 CRYAB PTK7 COPZ1 ACTR1A DTNA BLMH SF3B1 NID1 EHD1 ME2 STXBP2 ADRM1 PPIL4 PPP2R2A MRC2 RAB7A UFD1 PFDN2 RBM4 HNRNPK ST13 PSMA5 CRK CNN3 RANBP1 NHP2 KARS1 NARS1 RPS3 LAMB3 SMARCA2 MICOS13 FBN1 CCT7 PTER RPRD1B ALCAM DLST STXBP1 CNOT12 HSP90AA1 AP2A1 TCEA1 ACTN4 LHPP EEA1 CSRP1 ABCE1 MAP2K1 P4HB ABHD11 MACROH2A1 PRP4K NUP93 AOX1 PGM5 GBA1 SERPINB6 VDAC3 TBL1XR1 UTRN USP9X SF3B6 NDUFA10 CDH1 GPC4 ATP6V1B2 SLC44A2 EIF4G1 NIT2 CHMP4B CTSH H4C1 NUDT21 SCLY STRAP GNB1 SYNCRIP CUL3 CS LASP1 VPS29 HBB SF3B3 RPS12 ETF1 CYB5A SBSPON PFKL STK24 TES DYNLL2 RCN3 P4HA1 SNX1 NPM1 GSTO1 TUBB PSMA7 GPRC5A ACTL6A LIMS2 SLC25A24 ACP1 PDCD6IP DTD1 LCP1 SEPTIN8 PURB CDH13 MATR3 RAB5B NCKAP1 SLC4A1 CD9 FLNA NCK2 IMPA1 HDGF ACLY CNN2 DEK ATP5MG GPS1 BPIFB1 SERPINB1 PAPSS1 PRKAR1A THUMPD1 PDCD10 NSFL1C DDX46 CIRBP LAMA3 NME2 YWHAH SEC24C DNAJA2 ANP32B MAGOH EEF1B2 DDX39B SNW1 GPI DCUN1D1 ALDH1L2 GSTA1 PRDX5 PSMC1 CHAMP1 APOH ADD3 TMED7 MCTS1 LMAN2 LANCL2 PSMD7 SF1 PRPF6 HDGFL3 UBA6 ANPEP LTF RAP1A S100A11 MYO1B PGRMC1 AP2S1 ANXA11 HNRNPR MAN2B1 BOD1L1 PCNA RHOJ UGGT1 HADH ACTR3 NSF ATP2B1 YWHAB ATP6V1G1 UQCRC1 VASP MYOF IPO8 PRKACA CPM ITGA1 EHD4 FARP1 ARL8B RPL10 EFEMP2 HNRNPL YWHAZ GRB2 CANX ETFDH ENOPH1 LSM8 VCL GOT1 S100A16 STAT3 RPS23 CPSF7 AKR1B1 BUD31 FKBP3 PGM2 FAHD2A OAT TMOD1 NSUN2 RCC2 CUL4A ARGLU1 RPN2 CKB RPS3A DHX9 CAVIN2 TMT1A H2AZ1 STOML2 RPL21 SH3BGRL3 ANXA1 RPS18 AHCY PLEC SNRPA CAST H1-0 GUCY1B1 COPS4 ETFA ILF2 PALM2AKAP2 DDX31 ACTR1B GAPDH ACAT2 SNX6 SEPTIN7 PEBP1 AOC2 CA3 NEK7 PTGR1 LSM2 DARS1 HSPE1 SMARCC2 CAP2 ASPH NDRG2 MYL6B PSMB3 IVD ACTN1 CCT8 CLIC1 NANS CYFIP1 RTRAF HEXB SEC31A CALU IARS1 EPS8L2 EML4 SORBS3 DPYSL3 DPT FKBP5 CTBP1 COTL1 PLPP1 PPP2R1A NUTF2 PDLIM5 ANP32A NT5E PSMA1 KRT7 ARHGAP1 EHD3 NUP98 LANCL1 PID1 TUBA4A LRP1 ZNF326 PSMD12 EEF2 POLR2A IDH2 TNS3 SAR1A CAVIN1 NCALD EWSR1 SREK1 TGFB1I1 CAPG OGDH ATXN10 SH3GL1 RBM3 CPNE3 TRAP1 HNRNPH2 BGN EPM2AIP1 CDK6 OLA1 PDIA6 MTHFD1 PDAP1 VSIG10L CPSF6 PLG GSTM1 EEF1G EFHD2 HOMER3 EIF1 OSTF1 TXNL1 WDR82 FHL1 SEC13 RPS10 ANXA2 RPL7 COL4A1 PAICS MYO1D NAMPT PSME1 MAPRE2 PAFAH1B1 LPP MAPRE1 VPS26A FGA HIBCH GLYR1 YWHAG HNRNPA2B1 PON2 NIBAN2 FH RPL32 EIF4A2 KRT8 HNRNPUL2 COPB2 EPHX2 SOD2 UACA HSP90B1 GUK1 CCT4 HNRNPC MTREX PRPSAP1 HMGCL IPO5 ARHGDIB CTSD APMAP PI4KA TPSB2 GLG1 PRKCSH DDOST NIBAN1 OXCT1 RNPS1 ANXA3 SF3A3 PLXNB2 RPL10A CDC42 PSMB5 ADSL TAGLN2 IMPDH2 NNT ZYX RHOA PTBP1 RAB21 TTLL3 PLCG1 PSMB4 SERF2 AGT SPTBN1 PDXK NIPSNAP1 RANBP2 PPA2 RBM8A EVPL SMU1 TUBB2B TWF1 GDI2 A1BG XRCC6 SRRT MOB1B DCPS MAP4 DNM2 MYH14 PRKAR2B DLD HMGB2 ADPGK ANXA7 SERPINH1 DDX42 ITGAV VCP IDH1 GSK3B DSG2 GLIPR2 AP2M1 SNRPB FKBP9 PGM1 TRA2A IAH1 BCL2L2 S100A10 LONP1 SAP18 ESYT1 ARL3 TP53BP1 CD2AP CAV1 LRPAP1 XPNPEP1 SUGT1 CLEC14A PPME1 FETUB MAOA ACAA1 UBAP2L CALR GNPDA1 NEBL RPL13A KCTD12 ATP6V1A CAPZA1 RPN1 PSMD2 LIMD1 PXN PPP1R14A EDF1 LDHA PON3 GNA11 RPS27L ESAM CAT STAG1 LARS1 PDLIM1 ATP1A1 PSMD5 PPP5C IST1 ADIPOQ USP14 APIP COPA PRPF19 AMBP EOGT CACYBP FKBP10 PEA15 GALM CFI RPS17 SERPINA1 DAZAP1 GTF2I DBNL SNRPG EIF4G2 CBR1 SPTAN1 KRAS HSPA12B RO60 PDGFRB OTUB1 AKR7L PCCB RPS25 ACO2 ALDH1A1 BZW1 LGALS1 PECAM1 YBX1 FBP2 MTARC2 LAMA5 WARS1 PSMB1 AP1M1 NEXN ANXA4 HSP90AB1 SRSF3 PKM EEF1A1 HSDL2 LAMP3 DAG1 SHMT2 NONO TRIOBP PITPNB DDX3X AASDHPPT DYNC1LI2 CORO1A PLOD3 SFPQ SMARCD2 RPS26 ALDH9A1 CAB39 BCAM CSNK2A1 ILF3 MAT2A EIF2S1 CAPZB QARS1 RNH1 PRKG1 ACTB PREP PGM3 PDIA5 ACSS3 SON LMCD1 FUBP1 COL15A1 IMMT EIF2S2 TRIM25 RPS4X PRDX1 UBE2N TBCD SUCLA2 PAFAH1B3 CD36 PSMB7 SARS2 LUC7L3 TCOF1 RELA APPL2 HNRNPAB PKN2 ACTN2 ESD LAMA4 ISOC1 SPATS2L ARCN1 FGF2 TPI1 UBA2 HNRNPA1 RAB2A PPP2R5D MAP1S KHDRBS1 H1-10 ARL1 SCRN3 PPM1F BCAP31 PDXDC1 POR LDHB TUBA1B FN3KRP ZC3HAV1L SF3A1 CSE1L PLS3 WBP2 SEC23A SNRPD3 SCARB2 MCM4 MAPK3 PUF60 TNPO1 MYL9 GDI1 CCAR1 HNRNPA0 H3C1 ACSF2 DNAJC8 ANK1 VDAC2 TGFBI
Column: jciinsight-9-181228-s144.xlsx-2_15min_non-dependent-Unnamed_2; jciinsight-9-181228-s144.xlsx-2_15min_non-dependent-Unnamed_48; jciinsight-9-181228-s144.xlsx-2_15min_non-dependent-Unnamed_54; jciinsight-9-181228-s144.xlsx-2_15min_non-dependent-Unnamed_60; jciinsight-9-181228-s144.xlsx-3_15min_dependent-Unnamed_2; and 3 more

Paper: PMC11457856 (part 1 of 3)
